Gene lists read by software from the paper's tables and supplementary files (Rummagene). Names were converted to human gene symbols, whatever the organism studied; row order is not kept.

Genes (6): C7, C2, C5, C3, C6, C4A
Column: 12864_2013_Article_5444.pdf-2-Samples

Paper: PMC4046677
